Paper: PMC11417173
Gene lists read by software from the paper's tables and supplementary files (Rummagene). Names were converted to human gene symbols, whatever the organism studied; row order is not kept.

Column: mmc2.xlsx-TableS1-The_key_regulators_of_necroptosis
Genes (25): CYLD, DIABLO, EIF2AK2, FADD, FAS, FASLG, IFNA1, IFNB1, IFNG, IPMK, IPPK, ITPK1, MLKL, NFKB1, PELI1, PGAM5, RIPK1, RIPK3, TLR3, TNF, TNFSF10, TRADD, TRAF2, TYRO3, ZBP1

Column: mmc3.xlsx-TableS2-Gene
Genes (5): AKR1B10, MAGEA6, MAGEC2, S100A11, SOX4

Column: mmc4.xlsx-Table_S3-Gene
Genes (160): A1BG, AADAC, ACOX2, ADH1C, ADH4, ADIRF, AGR2, AGXT, AHSG, AKR1B10, ALDH3A1, ALDOA, ALDOB, AMN, ANGPTL8, APCS, APOC2, APOE, APOM, ARG1, ASGR2, AZGP1, BDH1, BEX3, CCL16, CCND1, CD302, CFHR2, CHCHD10, CHI3L1, COL18A1, COXFA4L2, CP, CPB2, CPS1, CREG1, CRP, CSTA, CTAG2, CTSF, CTTN, CYP2C9, CYP2D6, CYP2E1, CYP4A11, DNAJA1, EIF3H, EMP3, EPCAM, ETFRF1, F12, FABP1, FABP5, FAM3B, FBP1, FGF19, FGFR2, FGGY, FGL1, FXYD2, GAGE1, GAGE12H, GAGE13, GAGE2A, GATM, GCGR, GOT1, GPX2, GPX3, GSTP1, GTSF1, H1-2, HAL, HEBP2, HLA-DRB1, HLA-DRB5, HMGA1, HP, HPD, HPR, HRG, HSD17B13, HSD17B6, HSPA6, IFI27, IGFBP1, ITIH3, ITM2A, ITM2B, JPT1, KHK, LDHB, LEPR, LGALS1, LGALS3BP, LTO1, LY6K, LYZ, MAGEA6, MAGEC2, MST1, MT1E, MT1G, MT1X, NAT8, NQO1, NUPR1, PAGE1, PAGE2, PAGE2B, PAGE5, PDK4, PDZK1IP1, PGRMC1, PHPT1, PLP2, PON3, PPDPF, PPFIA1, PRODH2, PTGDS, PXMP2, RNASE4, RSL1D1, S100A11, S100A6, S100P, SDF2L1, SELENOW, SERPINA3, SERPINA4, SERPINA7, SERPINF2, SGK1, SH3BGRL3, SHBG, SLC25A47, SLC38A3, SOX4, SPP1, SPP2, TFF2, TFF3, TFPI, TIMP1, TINAG, TM4SF1, TNFSF10, TPM1, TPM2, TUBA1C, TXNIP, UGP2, VCX, VCX2, VCX3A, VIM, VNN1, XPNPEP2, ZFAND2A

Column: mmc5.xlsx-Table_S4-Gene
Genes (12): ACTA1, CCL20, CCL3, CCL3L3, COXFA4L3, CXCL8, MMP9, RNASET2, RPS4Y1, S100A4, SPP1, SRGN
